Paper: PMC11141882
Gene lists read by software from the paper's tables and supplementary files (Rummagene). Names were converted to human gene symbols, whatever the organism studied; row order is not kept.

Column: jciinsight-9-172869-s129.pdf-3-Upregulated_Protein_Release_Fabry
Genes (10): EIF5A ENO2 GPI EEF2 TGM1 PSMA6 TPI1 GSDMA TAGLN2 PKM
